Source: Rummagene, which extracts columns of genes from supplementary tables. Genes are given as human symbols even where the study used another organism, and not in the table's order.

Genes (404): ADAR ADRM1 ALG13 AMFR AP3B1 AP3D1 AREL1 ARIH1 ARIH2 ATG10 ATG12 ATG3 ATG5 ATG7 B2M BAG6 BAP1 BRCC3 CACTIN CALR CBL CBLB CBLL1 CD68 CDC34 CDC37 CHFR CNOT7 COP1 CTSL CYLD DCST1 DESI2 DTX2 DTX3 DTX3L DZIP3 ERAP1 EXT1 FADD FANCL FLT3 GBA1 HACE1 HECTD1 HECTD3 HECTD4 HECW1 HECW2 HERC1 HERC2 HERC4 HERC6 HERPUD1 HERPUD2 HFE HUWE1 ICAM1 IDE IFI30 IFITM1 IFITM2 IFITM3 IFNA1 IFNAR1 IFNAR2 IFNB1 IKBKE IRAK1 IRF3 IRF7 ISG15 ITCH JADE2 JAK1 KCMF1 LNX1 LRSAM1 LSM14A LTN1 MARCHF5 MARCHF6 MARCHF7 MARCHF9 MAVS METTL3 MEX3C MFSD6 MGRN1 MIB1 MIB2 MID1 MID2 MINDY3 MINDY4 MINDY4B MKRN1 MKRN2 MMP12 MSL2 MUL1 MYCBP2 MYD88 MYSM1 NEDD4 NEDD4L NEURL1B NLRC5 OAS2 OTUB1 OTUB2 OTUD6B OTULIN OTULINL PDZRN3 PELI1 PELI2 PIKFYVE PJA1 PJA2 POMP PPP1R11 PSAP PSMA1 PSMA2 PSMA3 PSMA4 PSMA5 PSMA6 PSMA7 PSMA8 PSMB1 PSMB10 PSMB2 PSMB3 PSMB4 PSMB5 PSMB6 PSMB7 PSMB8 PSMB9 PSMC1 PSMC2 PSMC3 PSMC4 PSMC5 PSMC6 PSMD1 PSMD10 PSMD11 PSMD12 PSMD13 PSMD14 PSMD2 PSMD3 PSMD4 PSMD5 PSMD6 PSMD7 PSMD8 PSMD9 PSME1 PSME2 PSME3 PSME4 PSMF1 PSMG1 PSMG2 PSMG3 PSMG4 PTPN2 PTPN22 PYCARD RAB10 RAB27A RAB32 RAB34 RAB35 RAB3B RAB4A RAB5B RAB6A RAB8B RAD18 RBBP6 RBX1 RELB RFFL RFTN1 RFWD3 RING1 RLIM RNF111 RNF114 RNF115 RNF123 RNF126 RNF13 RNF130 RNF135 RNF138 RNF139 RNF14 RNF146 RNF149 RNF167 RNF168 RNF169 RNF170 RNF181 RNF185 RNF187 RNF19A RNF2 RNF20 RNF213 RNF216 RNF220 RNF25 RNF26 RNF31 RNF34 RNF4 RNF40 RNF41 RNF5 RNF6 RNF8 RNFT1 SAMHD1 SH3RF1 SHPRH SIAH1 SIAH2 SMURF1 SMURF2 STAT1 STAT2 STUB1 SYVN1 TAP1 TAP2 TAPBP TBK1 THBS1 TMUB1 TMUB2 TOPORS TRAF6 TRAF7 TREX1 TRIM11 TRIM13 TRIM21 TRIM22 TRIM23 TRIM25 TRIM32 TRIM33 TRIM37 TRIM38 TRIM4 TRIM50 TRIM56 TRIM6 TRIM63 TRIM68 TRIM69 TRIM7 TRIM9 TRIML2 TRIP12 TTC3 TTLL12 TYK2 UBA1 UBA5 UBA6 UBAC1 UBAC2 UBAP1 UBAP2 UBAP2L UBASH3B UBB UBE2A UBE2B UBE2C UBE2D1 UBE2D2 UBE2D3 UBE2E1 UBE2E2 UBE2E3 UBE2G1 UBE2G2 UBE2H UBE2J1 UBE2J2 UBE2K UBE2L3 UBE2L6 UBE2N UBE2O UBE2Q1 UBE2Q2 UBE2R2 UBE2S UBE2T UBE2V1 UBE2V2 UBE2W UBE2Z UBE3A UBE3B UBE3C UBE3D UBE4A UBE4B UBFD1 UBL3 UBL4A UBL5 UBL7 UBLCP1 UBR1 UBR2 UBR3 UBR4 UBR5 UBR7 UBTD1 UBTD2 UCHL1 UCHL3 UCHL5 UEVLD UFC1 UFD1 UFM1 UHRF1 UHRF2 UNC93B1 UNKL URM1 USP1 USP10 USP11 USP12 USP13 USP14 USP15 USP16 USP19 USP20 USP22 USP24 USP25 USP26 USP27X USP28 USP29 USP3 USP30 USP31 USP32 USP33 USP34 USP37 USP38 USP4 USP40 USP42 USP43 USP44 USP46 USP47 USP48 USP5 USP53 USP54 USP6 USP7 USP8 USP9X USP9Y VCPIP1 WASHC1 WDFY4 WNT5A WWP1 WWP2 XIAP YOD1 YTHDF1 YTHDF2 YTHDF3 ZBP1 ZFP91 ZNF598 ZNRF1 ZNRF2 ZRANB1 ZSWIM2
Column: mmc4.xlsx-gene_anno-geneSymbol
Caption: test; A549, p < 10−4; HEK293T, p < 10−6; Figure 4 A; Figure S3B; **Table S4**  Table S4. Whole-proteome data, related to Figure 4Data associated with whole proteome analyses of A549 and HEK293T cells ± SARS-CoV-2 at 0, 3, 6, and 24hpi. The “gene_anno” sheet contains the protein groups used to plot the results from the two-sample t test results (Figures 4E and 4F). These annotations are a combination of manual curation, KEGG, and GO annotations of genes from proteasomal pathway, antigen processing, ubiquitination pathway, IFN signaling, and SARS-CoV-2 genes. The “all proteins” sheet contains t test results from uninfected versus 3,6, and 24 hpi. The “sig01_sortFC” tab contains all proteins that are statistically enriched or depleted in response to SARS-CoV-2 infection in HEK293T and A549 cells. The sheet “Input_WholeProteome_data” contains the whole proteome data from the Spectrum Mill database search from uninfected, 3,6, and 24hpi fractionated whole proteome samples. The sheet “PXD020019_data” represents the MaxQuant LFQ results reported by this study used for comparison in Figures 4F and S3E

Genes (126): AMD1 ARMC9 AURKA AVL9 BOLA1 BRD9 C14orf119 C3orf38 CALCOCO2 CCDC91 CCNL1 CD99L2 CDC20 CDC42EP1 CDCA3 CENPF CENPK CEP170 CEP20 CRCP CUEDC2 DMAC1 DVL3 EBNA1BP2 EEF2K EIF2B4 ETNK1 EXT2 FIG4 FIGNL1 FIRRM FTL GANAB GARRE1 GIMAP7 GMEB1 GNL3L GPN3 GRN HMG20B HUS1 IFNGR1 IFT74 ILRUN IMPA2 ING2 IQGAP3 ITM2B KATNB1 KCTD10 KIF20A KLHL11 KLHL22 LAPTM4A LIN9 LONP2 MACO1 MAD2L1BP MAPK7 MED29 MGAT5B MID1IP1 MLF2 MRFAP1 MUL1 MVB12B MYO19 NEK3 NEU1 NUDT8 PEX1 PHAF1 PIAS4 PLIN2 PNPLA2 POMP PTOV1 PTPRF RAD51AP1 RIOK2 RNF181 RNF31 RPAIN RPS6KA5 RRAGA RTL8C RXRA SDHC SETBP1 SFR1 SH3RF2 SLBP SLC25A46 SLC7A6OS SPTAN1 SVIP SYNRG TAB2 TADA1 TCF12 TEX30 TIMM17A TLE1 TMBIM6 TMED7-TICAM2 TMEM259 TOP3B TRAPPC6A TRIM11 TSLIG1 TTC33 TYK2 UBE2B UBE2F UBL5 UBN2 UBXN8 UQCC6 URGCP VPS37C WDR62 XYLB YAE1 YPEL5 ZNHIT3 ZWINT
Column: mmc4.xlsx-sig01_sortFC-geneSymbol

Genes (1071): AAAS AAMP ABCA3 ABCF1 ABCF2 ABCF3 ABI2 ABL1 ABRAXAS2 ACACA ACAT1 ACE2 ACLY ACTR8 ADGRL2 ADIPOR1 ADNP2 AFF4 AGGF1 AGL AHCTF1 AHCYL1 AHSA1 AIMP2 AK2 AKAP8L ALG3 ALG8 ALG9 ALKBH3 ALKBH5 ALKBH6 AMN1 AMOT ANAPC1 ANKH ANKHD1-EIF4EBP3 ANKRD17 ANKRD52 ANO6 ANXA2 AP1G1 AP2S1 AP3M1 APEX1 APIP APP APPBP2 ARCN1 ARF1 ARFGAP3 ARFIP2 ARHGAP12 ARHGAP35 ARHGAP5 ARHGEF1 ARHGEF18 ARHGEF26 ARHGEF39 ARID1A ARID3A ARID4B ARK2N ARL6IP1 ARL6IP5 ARMC9 ARPC1A ARPC1B ARRDC4 ASH1L ASPM ASPNAT ATAT1 ATIC ATN1 ATP11C ATP13A3 ATP1A4 ATP5IF1 ATP5PO ATP6AP1 ATP6AP2 ATP6V0B ATP6V0D1 ATP6V1A ATP6V1H ATXN10 AURKA AURKB AUTS2 AXIN1 AZGP1 AZIN1 B4GALT1 B4GALT3 BAG3 BAG6 BAX BCAP31 BCAS2 BIRC6 BLM BLOC1S1 BMP15 BMPR2 BOP1 BPTF BRAF BRAT1 BRCA1 BRCA2 BRCC3 BRD2 BRIX1 BTAF1 BTBD2 BTBD6 BTD BTG1 BTG2 BTG3 C1QBP CABIN1 CAD CALML5 CAMK1G CAMSAP3 CAMTA1 CAPRIN1 CARD10 CASKIN2 CBX6 CBX8 CCAR1 CCDC12 CCDC124 CCDC134 CCDC18 CCDC77 CCDC88A CCDC93 CCNA2 CCNB1 CCNB2 CCND2 CCNE2 CCNI CCT2 CCT4 CCT5 CCT6A CCT7 CDAN1 CDC20 CDC23 CDC40 CDC42 CDC7 CDCA7 CDH2 CDK1 CDK13 CDK3 CDK5RAP2 CDKN2A CDSN CDT1 CENPB CENPE CENPO CEP104 CEP170B CEP250 CEP55 CEP57 CFAP298-TCP10L CHAMP1 CHCHD2 CHCHD6 CHMP5 CHPT1 CIAPIN1 CIP2A CITED4 CIZ1 CKAP4 CKAP5 CKS2 CLCN5 CLIC4 CLK3 CLPTM1 CLTC CNDP2 CNNM1 CNOT1 CNOT9 COBL COG1 COG4 COG5 COG8 COL4A5 COLGALT1 COMMD8 COMT COPA COPG1 COPS7A CORO1C CPSF1 CPSF2 CREBBP CRYZ CSDE1 CSE1L CSNK1D CSNK2A1 CSPG4 CST6 CSTF3 CTDP1 CTNNAL1 CTNNB1 CTSA CUL2 CUL3 CUL7 CUTA CYP51A1 DACH1 DCAF16 DCAF4 DCD DCTN1 DDB1 DDOST DDX11 DDX17 DDX24 DDX27 DDX51 DEGS1 DENND6A DEPDC1B DHODH DHX15 DHX30 DHX36 DHX38 DHX57 DHX9 DIAPH3 DICER1 DIS3 DLGAP4 DLX5 DMKN DNAAF5 DNAJA1 DNAJC10 DNAJC7 DNM2 DOCK7 DONSON DPH1 DROSHA DSC3 DTD1 DTL DUSP14 DUT DYNC1H1 DYNC1I1 DYNC1LI1 DYNC2H1 E2F7 ECHDC1 ECPAS EDRF1 EED EEF2 EGLN3 EIF1AX EIF2AK3 EIF2B4 EIF2S3B EIF3A EIF3CL EIF3D EIF3E EIF3F EIF3I EIF3L EIF3M EIF4B EIF4G1 EIF4G2 ELAVL1 ELF2 ELF4 ELOB ELP2 ELP4 EMC1 EMILIN2 ENC1 EP300 EP400 EPB41L3 EPPK1 EPRS1 ERF ERGIC3 ERLEC1 ESS2 ETNPPL EXOC6 EXOC6B EXOC8 EXOSC4 EXOSC6 EXT2 EYA4 FABP5 FAM117A FAM171B FAM193A FAM193B FANCA FANCB FANCI FAR2 FASN FASTKD2 FBL FBXL5 FBXL6 FBXO21 FBXO22 FBXO28 FBXO8 FBXW11 FDPS FEM1A FEN1 FERRY3 FKBP10 FLG FLG2 FLII FLVCR1 FOXB1 FOXC1 FOXO3 FOXP1 FUZ G3BP1 GADD45A GALNT16 GAPDH GARIN5A GATC GBF1 GCN1 GCNT1 GEN1 GFPT2 GFUS GGNBP2 GHITM GM2A GMDS GMEB1 GMNN GNB5 GNPAT GPAM GPATCH11 GPC6 GPN1 GPR107 GPX1 GRB2 GREB1 GRHPR GSS GSTA4 GSTP1 GTF2H3 GTF3C5 GTPBP4 GTSE1 GUK1 H1-3 H3C15 HADHA HBA2 HBB HCFC2 HDAC2 HDAC3 HDGF HDLBP HEATR1 HELB HERC3 HERPUD1 HES1 HK1 HLA-B HLX HMGXB3 HMMR HNRNPK HPS5 HSF2 HSP90AB1 HSPA4L HSPA8 HSPE1 HSPH1 HYDIN ICE2 ID2 ID4 IFI30 IFT172 IFT46 IGF2BP1 IKBIP IKZF5 ILF2 IMP3 INA INPP5E INTS1 INTS11 INTS14 INTS7 INVS IPO4 IPO8 IPO9 IRAK2 IRF2BP1 IRS4 ISOC1 IST1 ISYNA1 JAK1 JMJD6 JMJD8 JUP KARS1 KBTBD4 KCTD10 KCTD15 KDM5A KDM5B KIF11 KIF13A KIF18B KIF20B KIF22 KIF7 KIFC1 KLF10 KLHDC3 KLHL12 KLHL15 KLHL5 KLHL8 KMT2B KMT2C KNL1 KPNA2 KPNA5 KRIT1 KRT1 KRT10 KRT14 KRT18 KRT2 KRT5 KRT9 KRTCAP2 KTN1 LARS1 LAS1L LBR LEMD2 LEMD3 LENG8 LIG1 LIM2 LIN37 LLGL2 LLPH LONP2 LRWD1 LSM11 LSM8 LTA4H LY75-CD302 LYPLA2 MACROH2A1 MAD2L2 MADD MAGEB2 MAGED2 MAGEE1 MANEA MAP2K7 MAP3K1 MAP4 MAPKAPK5 MAPRE2 MBOAT7 MCFD2 MCM4 MCM5 MCM6 MCM7 MDN1 MED11 MED23 MED24 MERTK MET METTL26 METTL3 MFN2 MFSD12 MIA3 MICU2 MIS18A MLF1 MMGT1 MOGS MORF4L1 MOV10 MPP1 MRM2 MRPL16 MRPS12 MT-CO2 MT-ND6 MTA2 MTHFD1 MTHFD2 MTOR MTPN MTR MTREX MVB12A MYH2 MYL6 MYO19 MYO1B MYOM2 MZT1 MZT2B N4BP2L2 NAA20 NAE1 NAGA NASP NAT10 NCAPD2 NCAPH NCBP1 NCOR1 NDC80 NEMP1 NENF NET1 NFATC3 NFIA NFYC NGEF NHERF2 NIP7 NME1-NME2 NMRAL1 NOC4L NOL11 NOLC1 NOMO2 NONO NOP16 NOP56 NPEPPS NPPC NR2F1 NRIP1 NSD2 NSD3 NSFL1C NUCB1 NUDC NUDT14 NUDT19 NUF2 NUP133 NUP153 NUP155 NUP160 NUP188 NUP205 NUP85 NUP88 NYNRIN ODC1 OGA OGG1 ORMDL1 ORMDL2 ORMDL3 OS9 OTUB1 OTUD5 PA2G4 PAIP1 PANK1 PANK2 PARP1 PASK PCBD1 PCBP1 PCBP2 PCCB PCM1 PCNT PCNX3 PDCD5 PDCD6IP PDCD7 PDE4DIP PDHB PDLIM5 PDS5A PDS5B PGAP6 PGGT1B PGM1 PHF3 PHGDH PI4KA PIGH PIM3 PIN1 PIP5K1A PKMYT1 PLAA PLEKHH2 PLRG1 PLS3 POC1A POLA1 POLA2 POLE POLR1B POLR1E POLR2B POLR2C POLR2E POLR2J POLR2J3 POLR3K PON2 POTEF PPCDC PPFIBP1 PPIL2 PPM1G PPP1CA PPP1CB PPP1CC PPP1R15A PPP2R1A PPP2R1B PPP2R5C PPP4C PPP4R3A PPP6C PPRC1 PRCP PRDM4 PRKAA1 PRKAR1B PRKCSH PRKDC PRMT1 PRMT2IP PRPF19 PRPF31 PRPF8 PRR11 PRR12 PRR14 PRR14L PRRC1 PRRC2A PRRC2C PSMB3 PSMB4 PSMD1 PSMD12 PSMD13 PSMD4 PSMD6 PSME3 PSME4 PTBP1 PTGR3 PTMA PTOV1 PTPA PTPN18 PTPRG PUF60 PUM2 PUS7L PYGL QRICH1 QSER1 RAB11A RAB3GAP1 RABGAP1L RAC1 RACK1 RAD21 RAD51AP1 RAD54B RADX RALGAPB RANBP1 RANBP2 RANBP6 RANGAP1 RARS1 RASAL2 RASL11A RAVER1 RBM19 RBM23 RBM28 RBM33 RBM38 RBM4 RBPMS RCN1 RERE RETSAT RFC5 RFT1 RIF1 RIN2 RIOK2 RMND5B RNF114 RNF167 RNF187 RNF214 RNF216 RNF220 RNF31 RNF40 RNPEP RPA2 RPL10 RPL10A RPL13 RPL13A RPL19 RPL22L1 RPL26 RPL34 RPL35 RPL35A RPL5 RPL6 RPL7 RPL7A RPLP0 RPLP2 RPN1 RPRD1A RPS10-NUDT3 RPS15A RPS16 RPS17 RPS18 RPS27 RPS3A RPS4X RPS6KB1 RPS7 RPUSD1 RPUSD3 RRBP1 RRM1 RRM2 RSL1D1 RSL24D1 RSPH3 RTCB RTKN2 RTL10 RTRAF RUMY1 RUSF1 SAC3D1 SACK1D SALL3 SAMD11 SAP130 SAPCD2 SATB2 SCAF1 SCAND1 SCD SCFD1 SCNM1 SCP2D1 SCPEP1 SDC4 SEC14L1 SEC23A SEC23B SEC24B SEC62 SEL1L SELENON SENP3 SEPHS2 SERPINH1 SESN1 SETX SF3A3 SF3B2 SF3B3 SFPQ SFXN4 SH3BP1 SHCBP1 SHMT2 SHQ1 SIK2 SIPA1 SIRAL2 SIRT1 SIVA1 SKI SKP1 SLC16A1 SLC25A3 SLC25A4 SLC25A5 SLC35E1 SLC38A10 SLC39A3 SLC39A4 SLC5A6 SLC6A15 SLC7A1 SMARCA5 SMC1A SMC3 SMC5 SMC6 SMPD2 SMS SNAP29 SNAPC4 SND1 SNRNP200 SNRNP70 SNRPA SNRPC SNRPG SNX15 SNX17 SNX4 SNX5 SOX9 SPAG7 SPC25 SPCS2 SPECC1L SPTAN1 SPTBN2 SPTY2D1 SRA1 SRP14 SRP54 SRP68 SRP72 SRP9 SRRM2 SRSF9 SS18 SSR4 SSRP1 STAU1 STK25 STRN4 STT3A STXBP3 STXBP4 SUN2 SUPT5H SYNE2 TAF1 TAF2 TAF9 TAGLN2 TASOR TBC1D15 TBC1D9 TBCE TCAF1 TCERG1 TCF19 TCF25 TCP11L2 TELO2 TERF2IP TEX10 THADA THAP1 THOC2 TIMM17A TIMP1 TIPARP TJP1 TLN1 TMCO1 TMED10 TMEM106B TMEM161A TMEM177 TMEM209 TMEM33 TMEM65 TMEM97 TMSB4X TNKS TNRC6A TOM1L1 TOMM22 TOMM5 TOP1 TOP2A TPI1 TPR TPST2 TPX2 TRAF2 TRAP1 TRAPPC11 TRAPPC4 TRAPPC5 TRERF1 TRIM24 TRIM25 TRIM28 TRIM44 TRIM65 TRIP12 TRRAP TSC2 TSC22D3 TSPYL2 TTF2 TUT1 TXNDC11 TYMS TYSND1 UACA UBA1 UBA6 UBE2A UBE2B UBE2D3 UBE3C UBIAD1 UBL4A UBL7 UBLCP1 UBQLN2 UBR2 UBTF UBXN2B UCHL1 UCKL1 UHRF1 ULK1 UPF1 UQCR10 URB1 URB2 URGCP USP11 USP22 USP25 USP28 USP48 USP7 USP9X UTP20 UTRN UXT VIM VPS13A VPS13B VPS35 VPS41 VPS51 VPS53 VPS54 WAPL WASHC5 WDR18 WDR19 WDR3 WDR76 WDR77 WIPF2 WIZ WLS WNT5A XPO1 XPO4 XPO5 XPO6 XRCC1 XRCC5 YBX3 YIPF4 YTHDF2 YY1 ZBED1 ZBTB21 ZC3H3 ZC3HAV1 ZC3HC1 ZCCHC14 ZDHHC7 ZFAND5 ZFAT ZFHX4 ZFP36L2 ZFTRAF1 ZMIZ1 ZMYM2 ZMYM5 ZNF202 ZNF292 ZNF318 ZNF385C ZNF503 ZNF511 ZNF526 ZNF644 ZNF703 ZRANB2 ZW10 ZWINT ZYG11A
Column: mmc1.xlsx-HEK293T_SARS_24h_R1-geneSymbol
Caption: See also Figures S1 and S2 and **Table S1**  Table S1. HLA-I peptidomics and allele coverage in A549 and HEK293T cells, related to Figures 1, 2, 3, 4, 5, and 7Sheet 1: Legend for Table, Sheet 2: HLA-I bound peptide sequences from SARS-CoV-2 proteins identified in both A549 and HEK293T cells. Cysteines were detected in their carbamidomethylated or cysteinylated modification state, methionines were oxidized. “x” denotes identification in individual experiments, “T” in TMT experiments, “-” indicates that the peptide was detected but did not pass FDR correction in that sample, confidence level in identification was evaluated based on Spectrum Mill Score, after manual inspection of MS/MS spectra and comparison to synthetic peptide spectra for available peptides (Y: validated by synthetic peptide, N/A: synthetic peptide not available). For binding prediction using HLAthena, residues were considered unmodified; columns show the most likely HLA allele a peptide is bound to in the respective cell line as well as the percentile binding rank. Sheet 3-11: Peptide identifications from HLA-I immunoprecipitation experiments in A549 and HEK293T cells ± SARS-CoV-2 after filtering for contaminants and length 8-11. For TMT time course experiments, peptides were filtered for quantitative values and TMT ratios to the 24h time point were median normalized. Sheet 12: Coverage estimates for the alleles in the two profiled cell lines (A549 and HEK293T) per HLA locus and per HLA)

Genes (2301): A1BG A2M A2ML1 AAAS AAMP AASDHPPT AASS ABCA3 ABCB11 ABCC4 ABCF1 ABCF2 ABCF3 ABHD17A ABHD2 ABI2 ABL1 ABT1 ACACA ACACB ACAT1 ACD ACE2 ACLY ACSL3 ACTA1 ACTBL2 ACTMAP ACTN1 ACTN4 ACTR8 ADA ADAM10 ADAT1 ADAT3 ADGRL2 ADH5 ADIPOR1 ADM ADNP2 AFDN AFF4 AGAP3 AGK AGL AGO3 AGPS AHCY AHCYL1 AHCYL2 AHNAK AHSA1 AHSG AIFM1 AIFM2 AIMP2 AIRIM AK2 AKAP10 AKAP11 AKAP8L AKR1A1 ALB ALDH3A2 ALG10B ALG3 ALG6 ALG8 ALG9 ALKBH3 ALKBH6 ALOX5AP ALS2 AMBRA1 AMD1 AMER1 AMFR AMIGO1 AMN1 AMOT AMOTL1 ANAPC1 ANAPC7 ANGEL1 ANKFY1 ANKH ANKHD1-EIF4EBP3 ANKRD17 ANKRD40 ANKRD50 ANKRD52 ANKS1A ANKZF1 ANLN ANO6 ANP32B ANXA1 ANXA2 ANXA4 ANXA7 AP1B1 AP1G1 AP2B1 AP2S1 AP3D1 AP3M1 APEH APEX1 API5 APOA1 APOA2 APOA4 APOB APOC2 APOC3 APOE APOH APP APPBP2 APPL1 APPL2 AQR ARCN1 AREL1 ARF1 ARFGAP3 ARFIP2 ARG1 ARHGAP11A ARHGAP12 ARHGAP17 ARHGAP35 ARHGAP5 ARHGDIA ARHGDIB ARHGEF1 ARHGEF18 ARHGEF39 ARID3A ARL3 ARL6IP1 ARMC5 ARMC9 ARPC1A ARPC1B ARPC3 ARPC5L ARPIN-AP3S2 ARRDC1 ARRDC4 ASB6 ASCC3 ASH2L ASPM ASPNAT ATAD2 ATAT1 ATF3 ATF7IP ATG13 ATG5 ATIC ATN1 ATP11C ATP12A ATP1A1 ATP1A4 ATP2A2 ATP2B2 ATP5F1A ATP5F1B ATP5IF1 ATP5MC2 ATP5MG ATP5PD ATP5PO ATP6AP1 ATP6AP2 ATP6V0A2 ATP6V0B ATP6V1A ATP6V1C1 ATP6V1D ATP6V1H ATP7B ATR ATRAID ATRN ATXN10 AURKA AURKB AUTS2 AVL9 AXIN1 AZGP1 AZIN1 B2M B4GALT1 B4GAT1 BACC1 BAG3 BAG4 BAG6 BAP1 BARD1 BAX BAZ1A BBS2 BCAP31 BCAS2 BCOR BCORL1 BDH2 BFAR BIRC6 BIVM-ERCC5 BLCAP BLM BLMH BLOC1S1 BLOC1S2 BLZF1 BMP15 BMPR1B BMPR2 BMS1 BNIP3 BOP1 BORCS5 BPI BPTF BRAF BRAT1 BRCA1 BRCA2 BRD2 BRD8 BRI3 BRIP1 BRK1 BTAF1 BTBD1 BTBD2 BTD BTG1 BTG2 BTG3 BTN2A2 BUB1 BUB3 BZW1 C12orf43 C18orf21 C19orf44 C1QBP C1orf198 C3 C4B C5AR1 C5orf15 C9orf40 C9orf78 CABIN1 CACNB4 CAD CADM1 CALML5 CALR CAMK1G CAMSAP3 CAMTA1 CAND1 CANT1 CAP1 CAPRIN1 CAPZA1 CARD10 CARD19 CARM1 CASKIN2 CASTOR2 CATSPER4 CAVIN1 CBX3 CBX6 CCAR1 CCDC102A CCDC107 CCDC12 CCDC134 CCDC138 CCDC14 CCDC22 CCDC39 CCDC47 CCDC77 CCDC88C CCDC93 CCNA2 CCNB1 CCNB2 CCNE2 CCNF CCNI CCT2 CCT3 CCT4 CCT5 CCT6A CCT7 CCT8 CCZ1 CD22 CD59 CDAN1 CDC20 CDC25C CDC27 CDC40 CDC42 CDC50A CDC7 CDCA7 CDCA8 CDH2 CDK1 CDK11B CDK12 CDK13 CDK19 CDK3 CDK5RAP2 CDK6 CDKAL1 CDKN2A CDSN CDT1 CEACAM6 CEBPG CEBPZ CELSR1 CENPA CENPB CENPE CENPF CENPI CENPL CENPO CEP104 CEP135 CEP15 CEP170B CEP192 CEP250 CEP295 CEP55 CEP57 CEP57L1 CEP76 CFAP91 CFH CFL1 CHAF1B CHCHD2 CHCHD6 CHD3 CHEK1 CHMP4C CHPT1 CHST14 CIAO2B CIAO3 CIAPIN1 CILP2 CIP2A CIRBP CITED4 CIZ1 CKAP2 CKAP4 CKAP5 CKLF CKS2 CLC CLCC1 CLCN5 CLIC1 CLIC4 CLK3 CLP1 CLPTM1 CLTC CLU CMAS CMTR1 CNKSR2 CNN2 CNNM3 CNOT1 CNOT10 CNOT9 CNP COBLL1 COG1 COG2 COG4 COG5 COL1A2 COL4A5 COL4A6 COL5A1 COL6A1 COLGALT1 COMMD4 COMMD8 COMT COP1 COPB2 COPE COPG1 COPG2 COPS3 COPS5 COPS6 COPS7A COPZ1 COPZ2 CORO1A CORO1C COX14 COX15 COX5A COX7C COX8A CPNE2 CPSF1 CPSF2 CRAMP1 CREBBP CRELD2 CRTAP CRY2 CRYZ CSDE1 CSE1L CSNK1A1 CSNK1D CSRP2 CST6 CSTB CSTF1 CSTF2T CTDP1 CTNNAL1 CTNNB1 CTR9 CTSG CUL1 CUL2 CUL3 CYBA CYBB CYFIP1 CYP3A4 CYP51A1 CYRIB DAG1 DAPK3 DARS2 DAZAP2 DBF4 DCAF1 DCAF13 DCAF4 DCD DCTN1 DCTN2 DCTN3 DCTN5 DCTPP1 DDB1 DDIAS DDOST DDRGK1 DDX11 DDX17 DDX21 DDX24 DDX27 DDX31 DDX41 DDX42 DDX47 DDX49 DDX5 DDX51 DDX56 DDX59 DEFA1B DEGS1 DENND4C DENND6A DEPDC1B DFFB DGCR2 DGCR6 DHCR7 DHODH DHPS DHX15 DHX30 DHX36 DHX38 DHX57 DHX9 DIABLO DIAPH3 DICER1 DIMT1 DIPK2A DIS3 DIS3L DLGAP4 DLGAP5 DMKN DMTF1 DNAAF2 DNAAF5 DNAJA1 DNAJA3 DNAJC10 DNAJC14 DNAJC7 DNM2 DNMT1 DNMT3A DOCK11 DOCK7 DOK1 DONSON DOP1B DPH1 DPH5 DPM3 DPP9 DRG1 DROSHA DSG1 DSN1 DSP DST DTL DUS3L DUSP14 DUSP3 DUT DYNC1H1 DYNC1I1 DYNC1LI1 DYNC2H1 DYNC2I1 DZIP3 E2F1 E2F2 E2F3 E2F4 E2F7 E4F1 ECHDC1 ECI1 ECT2 EDC3 EDC4 EDF1 EED EEF1A1 EEF1E1 EEF1G EEF2 EEF2KMT EFCAB11 EFHD2 EFNA5 EFTUD2 EHD1 EIF1AX EIF2AK3 EIF2B3 EIF2B4 EIF2S3B EIF3A EIF3CL EIF3D EIF3E EIF3F EIF3H EIF3I EIF3L EIF3M EIF4A1 EIF4A2 EIF4A3 EIF4B EIF4G1 EIF4G3 EIF5 EIF5A ELAC2 ELANE ELAVL1 ELF2 ELF4 ELOB ELOVL1 ELOVL5 ELP1 ELP2 ELP3 ELP4 ELP5 EMC1 EMC10 EMC7 EMC8 EMILIN3 EML5 ENC1 ENO1 ENPP1 ENTPD6 EP300 EPB41L3 EPHB4 EPHX1 EPPK1 EPRS1 EPS15L1 ERCC3 ERCC4 ERF ERGIC1 ERGIC3 ERI3 ERICH2 ERN1 ERO1A ERRFI1 EVI5 EXOC1 EXOC2 EXOC6 EXOC6B EXOC8 EXOSC10 EXOSC2 EXOSC4 EXOSC6 EXT2 EXTL2 EYA3 EYA4 F2 FABP5 FADS1 FADS2 FAM117A FAM120B FAM171B FANCA FANCB FANCC FANCI FANCL FANCM FAR2 FARSA FASN FASTK FAT1 FBL FBXL18 FBXL3 FBXL5 FBXL6 FBXO21 FBXO22 FBXO28 FBXO32 FBXO7 FBXO8 FCRL1 FDFT1 FDPS FEM1A FEM1B FEN1 FERRY3 FGA FGB FGD5 FGD6 FGF11 FGFR1OP2 FGG FH FIBP FKBP10 FKBP4 FLG FLII FLNA FLNC FLOT2 FLVCR1 FMNL2 FN1 FNIP2 FOCAD FOXB1 FOXC1 FOXF2 FOXO1 FOXO3 FOXP1 FRG1 FRMPD4 FTSJ1 FUCA2 FUNDC2 FURIN FUZ FZD1 FZD6 FZD8 G3BP1 G3BP2 GABPA GADD45A GAK GANAB GAPDH GARIN5A GART GATA6 GATC GBF1 GC GCN1 GCNT1 GEN1 GFPT2 GFUS GGA2 GGCT GGCX GGNBP2 GHDC GINS1 GIPC1 GLA GLE1 GLG1 GLIPR2 GLRX3 GLUL GLYR1 GM2A GMDS GMNN GNAI1 GNAS GNB1 GNB5 GNPAT GNPNAT1 GOLM1 GOT1 GP1BB GPAM GPAT4 GPATCH11 GPC3 GPC6 GPD2 GPI GPN1 GPN3 GPR107 GPR108 GPR50 GPR75-ASB3 GPRASP1 GPRASP3 GPX1 GRB2 GRHPR GRK2 GSE1 GSN GSS GSTA4 GSTK1 GSTP1 GTF2F1 GTF2H2C_2 GTF2H3 GTF2I GTF2IRD1 GTF3C5 GTF3C6 GTPBP1 GTPBP4 GTPBP8 GTSE1 GUCY1B1 GUK1 H1-0 H1-10 H1-2 H1-3 H1-4 H1-5 H2AC1 H2AX H2AZ1 H2BC12 H2BC15 H2BC17 H2BC18 H2BC5 H3C15 H3Y1 H4C15 HACD3 HADHA HARS1 HAUS1 HAUS6 HAUS7 HAUS8 HBA2 HBB HBS1L HCFC1R1 HCLS1 HDAC2 HDAC3 HDAC5 HDDC3 HDGF HDGFL2 HDLBP HEATR1 HELB HERC2 HERC5 HERPUD1 HES1 HEXB HEXD HEY1 HIVEP3 HK1 HLA-B HLA-C HLA-DQB1 HLA-E HLA-F HLTF HLX HMGB1 HMGB2 HMGCR HMGN2 HMGXB3 HMGXB4 HNRNPA0 HNRNPA2B1 HNRNPA3 HNRNPC HNRNPK HNRNPL HNRNPM HNRNPU HOOK1 HOXC11 HOXD4 HP HPS4 HPS5 HROB HS2ST1 HS6ST2 HSD17B14 HSDL1 HSP90AA1 HSP90B1 HSPA12A HSPA1A HSPA4L HSPA6 HSPA8 HSPA9 HSPB1 HSPD1 HSPE1 HSPH1 HTATIP2 HTATSF1 HUNK HUWE1 HYKK HYOU1 ICE1 ICE2 ID2 ID3 ID4 IDE IFFO1 IFI30 IFT172 IFT25 IFT27 IFT46 IFT81 IGDCC3 IGF2BP1 IKBIP IKZF5 IL17RD ILF2 ILF3 IMMT IMP3 IMPDH2 INA INF2 INPP5E INPPL1 INTS11 INTS13 INTS14 INTS2 INTS4 INTS7 INTS8 INVS IP6K2 IPO4 IPO5 IPO7 IPO8 IPO9 IQGAP1 IQGAP3 IRAK2 IREB2 IRF2BP1 IRS4 IRX3 ISOC1 IST1 ISYNA1 ITFG1 ITGA5 ITGAM ITGAV ITGB2 ITGB3BP ITIH2 ITIH4 ITM2C ITPR1 JAK1 JAM3 JARID2 JMJD8 JPH1 JRK JUNB JUND JUP KANSL1L KANSL3 KARS1 KAT2A KAT5 KATNA1 KATNBL1 KATNIP KAZN KCTD10 KCTD15 KDM1A KDM1B KDM2B KDM4B KDM5A KDM5B KDM5C KHSRP KIF11 KIF13A KIF14 KIF18B KIF1A KIF1C KIF20A KIF20B KIF22 KIF4B KIF5B KIF7 KIFBP KIFC1 KITLG KLC4 KLF1 KLF10 KLF4 KLHDC10 KLHDC3 KLHL12 KLHL15 KLHL24 KLHL42 KLHL5 KLHL8 KMT2B KMT2C KMT5A KNG1 KNL1 KPNA2 KPNA5 KPTN KRIT1 KRT1 KRT10 KRT14 KRT18 KRT2 KRT5 KRT6A KRT77 KRT8 KRT9 KRTCAP2 KXD1 L3MBTL3 LAMA2 LAMA3 LAMC1 LAMP1 LAMP2 LAMTOR2 LAMTOR5 LARS1 LAS1L LASP1 LBR LCOR LCP1 LDB1 LDHA LDHB LEMD2 LEMD3 LETM1 LIG1 LIM2 LIPA LLGL1 LLGL2 LLPH LMAN1 LMNA LMNB1 LONP2 LPIN1 LRCH4 LRIF1 LRP1B LRP2 LRPAP1 LRPPRC LRR1 LRRC40 LRRC42 LRRC59 LRSAM1 LRTM3 LRWD1 LSG1 LSM8 LSP1 LTA4H LTF LY75-CD302 LYNX1-SLURP2 LYPLA2 LYRM1 LYRM2 LYZ MACROH2A1 MAD1L1 MAD2L1 MAD2L2 MADD MAGEB2 MAGED2 MAGEE1 MAGT1 MAN1B1 MANF MAP2K7 MAP3K1 MAP4 MAPK1 MAPK7 MAPK9 MAPRE1 MAPRE2 MARK1 MAT2A MAT2B MATR3 MBOAT7 MBTPS2 MCFD2 MCM10 MCM3 MCM4 MCM5 MCM6 MCM7 MCM8 MCMBP MCRS1 MDN1 MED1 MED12 MED21 MED23 MED24 MED25 MED27 MED8 MEGF6 MEN1 MESD MET METAP2 METTL1 METTL26 MEX3D MFN1 MFN2 MFSD12 MFSD8 MIA3 MICU2 MIDN MIEF1 MINDY4 MIS18A MKI67 MLF1 MMGT1 MNDA MNT MOB1A MOB4 MOCOS MOCS2 MON2 MORF4L1 MORN1 MOV10 MPDZ MPHOSPH10 MPO MPP1 MPZL1 MRFAP1 MRM2 MRPL16 MRPL27 MRPL37 MRPL48 MRPS12 MRPS16 MRPS17 MRPS26 MRPS9 MRRF MRTFB MS4A3 MSANTD3 MSH2 MSH6 MSN MSTO1 MT-CO2 MT-CYB MT-ND6 MTA2 MTDH MTF2 MTG1 MTHFD1 MTHFD1L MTHFD2 MTOR MTPN MTR MTREX MTX3 MUCL1 MVB12A MXD1 MXRA7 MYCBP MYDGF MYH10 MYH11 MYH2 MYH9 MYL12A MYL6 MYO1B MYO1C MYO5A MYOM2 MZT1 MZT2B NAA20 NAAA NACA NAE1 NAMPT NAP1L1 NARS1 NASP NAT10 NBAS NBEAL1 NCAPD2 NCAPD3 NCAPG NCAPG2 NCAPH NCBP1 NCF2 NCLN NCOA1 NCOR1 NDC80 NDUFB4 NDUFB7 NDUFC2-KCTD14 NDUFS1 NECTIN3 NEFL NEFM NEK9 NELFCD NEMP1 NENF NET1 NFAT5 NFATC1 NFATC2IP NFATC3 NFE2L1 NFE2L3 NFIA NFRKB NFYC NGDN NGEF NHERF2 NICOL1 NIP7 NISCH NIT1 NME1-NME2 NME3 NMRAL1 NMT1 NOC2L NOC4L NOL11 NOL6 NOL9 NOMO2 NONO NOP10 NOP16 NOP2 NOP53 NOP56 NOP58 NPC1 NPC2 NPEPPS NPHP3 NPL NPPC NR1D2 NR2F1 NRDC NRF1 NRIP1 NRM NSFL1C NT5C3B NTHL1 NTMT1 NTRK2 NUCB1 NUDC NUDT14 NUDT16L1 NUDT19 NUF2 NUP107 NUP133 NUP153 NUP155 NUP160 NUP188 NUP205 NUP210 NUP214 NUP35 NUP85 NUP88 NUP98 NUTF2 NXT1 NYNRIN ODC1 OGA OGFOD2 OGG1 OGT OPA1 OR1K1 ORC3 ORMDL1 ORMDL2 ORMDL3 OS9 OSTM1 OTUB1 OTUD5 OXR1 PA2G4 PABPC4 PACSIN2 PADI3 PADI4 PAICS PAIP1 PAM PAN2 PANK2 PAPOLA PAPSS1 PAPSS2 PARP1 PARP4 PARVB PASK PBRM1 PCBD1 PCBP1 PCBP2 PCCB PCDH1 PCM1 PCMT1 PCNA PCNT PCNX3 PCYT1B PDCD11 PDCD4 PDCD6IP PDCD7 PDE11A PDHB PDIA3 PDP2 PDPK1 PDS5A PDS5B PDXDC1 PDXK PELP1 PEX1 PEX3 PFKL PFKM PFN1 PGAM4 PGAP6 PGD PGGT1B PGK1 PGP PGRMC1 PHACTR4 PHB1 PHF20L1 PHF3 PHGDH PHKA1 PHLPP1 PHOSPHO2-KLHL23 PI4KA PICK1 PIGH PIGK PIGQ PIGU PIK3R4 PIKFYVE PIM3 PIN1 PIP PIP4K2B PIP5K1A PJA2 PKM PKMYT1 PKN1 PKN2 PKN3 PLAA PLAGL1 PLD6 PLEKHB2 PLIN2 PLK1 PLP2 PLRG1 PLS3 PLTP PMM1 PMS1 PNMA3 PNMA8A PNN PNRC1 POC1A POFUT1 POLA1 POLA2 POLE POLR1B POLR1E POLR2A POLR2B POLR2C POLR2D POLR2G POLR2J POLR2J3 POLR3K POMP PON2 POP7 POTEE POTEF PPCDC PPCS PPFIBP1 PPIA PPIB PPIL2 PPIL4 PPM1G PPP1CA PPP1CC PPP1R10 PPP2R1A PPP2R1B PPP2R2A PPP2R5C PPP3CB PPP4C PPP6C PPRC1 PPWD1 PRC1 PRCP PRDM4 PRDX2 PRDX5 PRDX6 PREB PREPL PRKAB2 PRKAG1 PRKAR1B PRKD1 PRKD2 PRKD3 PRKDC PRKG1 PRMT1 PRMT2IP PRMT5 PRNP PROCR PROS1 PRP4K PRPF31 PRPF39 PRPF4 PRPF40A PRPF6 PRPF8 PRPH PRR11 PRR12 PRR14 PRR14L PRRC1 PRRC2A PRRC2B PRRC2C PRSS23 PSAT1 PSMA2 PSMA3 PSMA4 PSMA5 PSMB2 PSMB3 PSMB4 PSMB7 PSMC1 PSMC5 PSMC6 PSMD1 PSMD11 PSMD12 PSMD13 PSMD14 PSMD2 PSMD3 PSMD4 PSMD6 PSMD7 PSMD8 PSME1 PSME3 PSME4 PSMG1 PSMG3 PSMG4 PTBP1 PTBP3 PTK2 PTMA PTPA PTPN18 PTPN20 PTPN9 PTPRF PTPRG PUF60 PUM2 PUS7L PVR PWP1 PXMP4 PYGB PYGL QKI QRICH1 QSER1 R3HDM4 RAB11A RAB3GAP1 RAB8A RABAC1 RABGAP1L RABGGTB RABL2B RAC1 RAC2 RACK1 RAD21 RAD23A RAD50 RAD51 RAD51AP1 RAD51D RAD54B RAD54L2 RADIL RADX RALGAPB RANBP9 RANGAP1 RAPGEF5 RARB RARS1 RASEF RASL11A RASSF1 RAVER1 RBBP8 RBM12 RBM12B RBM14 RBM19 RBM23 RBM28 RBM34 RBM4 RBM47 RBM5 RBMX RBMX2 RBMXL2 RC3H2 RCC1 RCL1 RCN1 RCN2 RECQL REEP5 RERE RETSAT REV1 RFC5 RFT1 RFWD3 RHBDD2 RHOBTB3 RIF1 RIN2 RIOK2 RLIG1 RLIM RMND1 RMND5B RNASEH2C RNF114 RNF130 RNF150 RNF167 RNF187 RNF19B RNF20 RNF214 RNF215 RNF216 RNF31 RNF38 RNF40 RNMT RNPEP RPA1 RPA2 RPL10 RPL10A RPL12 RPL13 RPL13A RPL15 RPL18 RPL18A RPL19 RPL23 RPL23A RPL24 RPL26 RPL3 RPL31 RPL34 RPL35 RPL35A RPL4 RPL5 RPL6 RPL7 RPL7A RPL9 RPLP0 RPLP2 RPN1 RPN2 RPP25 RPRD1A RPRD1B RPS10-NUDT3 RPS11 RPS12 RPS13 RPS14 RPS15 RPS15A RPS16 RPS17 RPS18 RPS19 RPS2 RPS20 RPS23 RPS27 RPS28 RPS3 RPS3A RPS4X RPS5 RPS6 RPS6KB1 RPS7 RPS8 RPTOR RPUSD1 RPUSD2 RRAGB RRBP1 RRM1 RRM2 RRP12 RRP36 RSL1D1 RSL24D1 RTCB RTF1 RTL10 RTN3 RTRAF RUMY1 RUSF1 RUVBL1 RUVBL2 RWDD2B RYK S100A12 S100A6 S100A7 S100A8 S100A9 SAA2-SAA4 SACK1D SACM1L SACS SAE1 SAMD11 SAMHD1 SAP130 SAPCD2 SAR1A SAR1B SARNP SATB1 SATB2 SBNO1 SCAF1 SCAND1 SCD SCML2 SCNM1 SCPEP1 SCRIB SCRN2 SDC4 SDCBP SDE2 SDSL SEC14L1 SEC22C SEC23B SEC24B SEC24C SEC31A SEC61A1 SEC61B SEC62 SEH1L SEL1L SELENON SEMA3E SENP3 SEPHS2 SERPINA1 SERPINB4 SERPINH1 SESN1 SESN2 SESN3 SETD1B SETD3 SETD5 SETD7 SETDB1 SETX SF3A1 SF3A3 SF3B1 SF3B2 SF3B3 SFPQ SFXN2 SGCB SGF29 SH2D3A SH3BP1 SHANK2 SHKBP1 SHMT1 SHMT2 SHQ1 SIAH3 SIGMAR1 SIK2 SIMC1 SIPA1 SIRAL2 SIRPD SIRT1 SKAP2 SKI SKP1 SKP2 SLC10A4 SLC12A2 SLC15A4 SLC16A1 SLC1A4 SLC1A5 SLC22A7 SLC25A1 SLC25A13 SLC25A3 SLC25A4 SLC25A5 SLC26A6 SLC35A3 SLC35E1 SLC35H1 SLC38A10 SLC39A13 SLC39A14 SLC39A3 SLC39A4 SLC52A2 SLC5A6 SLC61A1 SLC6A15 SLC7A5 SLC8A1 SLIT2 SLIT3 SLITRK5 SMARCA1 SMARCA2 SMARCA4 SMARCA5 SMARCAD1 SMARCB1 SMARCE1 SMC1A SMC2 SMC3 SMC4 SMC5 SMC6 SMG1 SMG8 SMIM10 SMIM30 SMNDC1 SMS SMURF1 SMYD4 SNAP29 SNAPC4 SND1 SNF8 SNRNP200 SNRNP70 SNRPA SNRPC SNRPD1 SNRPF SNRPG SNRPN SNTB2 SNX17 SNX5 SNX6 SOAT1 SON SORCS3 SOX13 SOX9 SP3 SPAG16 SPAG5 SPAG7 SPATA31D4 SPATA7 SPATC1L SPC25 SPCS2 SPDL1 SPECC1L SPEN SPRTN SPTAN1 SPTLC2 SPTY2D1 SQLE SRA1 SRCAP SREBF1 SREBF2 SREK1 SRFBP1 SRGAP2 SRGAP3 SRP14 SRP54 SRP68 SRP72 SRP9 SRRM2 SRSF9 SS18 SSBP1 SSR1 SSR4 SSRP1 STAG2 STARD7 STAT6 STATH STK11IP STK17A STK25 STK35 STK38L STOML2 STRAP STRN3 STRN4 STT3A STX5 STXBP2 STXBP3 STXBP4 STXBP5 SUDS3 SUFU SUGT1 SULF2 SUN2 SUPT4H1 SUPT5H SUPV3L1 SYNCRIP SYNJ2 TAB1 TACC3 TAF1 TAF2 TAF4B TAF6L TAF9 TAGLN2 TANC2 TARBP1 TARS1 TASOR TASP1 TBC1D12 TBC1D15 TBC1D25 TBC1D8B TBC1D9 TBC1D9B TBCD TBCE TBPL1 TBX20 TBX3 TCAF1 TCERG1 TCF19 TCF20 TCF25 TCF3 TCF4 TCP1 TCP11L2 TECR TEDC2 TELO2 TEP1 TERF2 TERF2IP TES TEX10 TF TFAP2B TFAP4 TFPI TGFBRAP1 TGM3 THAP1 THOC2 THOC3 TIAL1 TIAM1 TICRR TIMELESS TIMM17A TIMP1 TIPARP TIPRL TJP1 TK1 TKFC TKT TLE4 TLK2 TLN1 TM7SF2 TM7SF3 TM9SF2 TMBIM6 TMCO1 TMED10 TMED9 TMEM106B TMEM109 TMEM129 TMEM147 TMEM161A TMEM165 TMEM177 TMEM205 TMEM209 TMEM214 TMEM242 TMEM248 TMEM258 TMEM65 TMEM87A TMEM9 TMEM97 TMEM9B TMPO TMSB4X TMSB4Y TMTC1 TMX3 TNKS TNPO1 TNRC18 TNRC6A TOB1 TOM1 TOMM22 TOMM6 TOMM7 TOP1 TOP1MT TOP2A TOP2B TP53I11 TPGS2 TPI1 TPM3 TPP2 TPR TPST2 TPX2 TRAF2 TRAF7 TRAFD1 TRAPPC1 TRAPPC10 TRAPPC3 TRAPPC4 TRAPPC5 TRIM11 TRIM24 TRIM28 TRIM29 TRIM33 TRIM37 TRIM39-RPP21 TRIM44 TRIM62 TRIM65 TRIO TRIP12 TRIP13 TRIP4 TRMT1 TRPA1 TRPC1 TRPC4AP TRRAP TSC2 TSC22D3 TSPYL1 TTC28 TTF2 TUBA1C TUBB4A TUBG2 TULP3 TUSC3 TUT4 TXLNA TXN TXNDC11 TXNDC15 TXNIP TYK2 TYMS TYRO3 U2AF1L4 U2SURP UACA UAP1 UBA1 UBA6 UBASH3B UBC UBE2A UBE2B UBE2D3 UBE2E3 UBE2K UBE2L3 UBE2L5 UBE2S UBE2T UBE3C UBE4B UBIAD1 UBL4A UBL7 UBN1 UBQLN2 UBR2 UBR3 UBR4 UBXN2A UBXN2B UCHL1 UCHL5 UEVLD UFD1 UGGT2 UHMK1 UHRF1 ULBP3 ULK1 ULK2 UNC45A UNG UPF1 UPF2 UQCR10 UQCR11 UQCRHL URB1 URB2 USP1 USP11 USP13 USP14 USP22 USP24 USP25 USP28 USP48 USP7 USP9X UTP11 UTP14A UTP20 UTP4 UTRN UXT VAPA VCP VCPIP1 VEZF1 VIM VIRMA VNN2 VPS13A VPS13B VPS16 VPS18 VPS26A VPS28 VPS29 VPS33A VPS35 VPS51 VPS53 VPS54 VTN WAPL WASF1 WASF2 WDR12 WDR19 WDR3 WDR36 WDR41 WDR43 WDR48 WDR6 WDR75 WDR76 WDR77 WDR82 WDR91 WDR97 WLS WNK2 WNK3 WNT5A WRNIP1 WTAP XPO1 XPO5 XPO6 XRCC5 XRCC6 XYLB YIPF4 YTHDC2 YTHDF2 YWHAE YWHAG YY1 ZBTB21 ZBTB25 ZBTB40 ZBTB7B ZC3H12B ZC3H15 ZC3HAV1 ZC3HC1 ZCCHC14 ZCCHC3 ZDHHC12 ZER1 ZFAND5 ZFAT ZFP14 ZIC2 ZMIZ1 ZMYM2 ZMYM3 ZNF202 ZNF212 ZNF263 ZNF281 ZNF292 ZNF316 ZNF318 ZNF441 ZNF503 ZNF521 ZNF526 ZNF549 ZNF573 ZNF638 ZNF644 ZNF697 ZNF7 ZNF703 ZNF714 ZNF777 ZNHIT2 ZNHIT6 ZRANB2 ZW10 ZWINT ZYG11B ZZEF1
Column: mmc1.xlsx-HEK293T_Timecourse-geneSymbol

Paper: PMC8173604
